Source: Rummagene, which extracts columns of genes from supplementary tables. Genes are given as human symbols even where the study used another organism, and not in the table's order.

Genes (10): PTPN11, KDM2B, KDM6A, U2AF1, RUNX1, FLT3, NPM1, EP300, EZH2, DNMT3A
Column: JCMM-28-e70235-s002.docx-0-Gene_mutation

Paper: PMC11628189
